Paper: PMC6020060
Gene lists read by software from the paper's tables and supplementary files (Rummagene). Names were converted to human gene symbols, whatever the organism studied; row order is not kept.

Column: NIHMS937438-supplement-S2.xlsx-Human-ENSEMBL
Caption: the hAT2 population (Fig. 3E) and express SFTPC but not KRT5 or SOX2 mRNA (**Table S2**)
Genes (825): AARD, ABCA13, ABCA3, ABCA7, ABCC1, ABL2, ABLIM1, ABTB1, ACAP1, ACAT2, ADAM19, ADAM8, ADAMTS1, ADGB, ADGRA3, ADGRD1, ADGRE2, ADGRF5, ADGRG3, ADI1, ADM, ADRB2, AGO2, AGTR2, AHCYL2, AK1, AK4, AKAP1, ALDH5A1, ALDH6A1, ALOX15, ALOX15B, ALS2CL, AMMECR1, AMN, AMOTL2, AMPD2, ANAPC13, ANKFN1, ANKRD22, ANKRD29, ANKRD65, AP1M2, AP5Z1, APOBEC3A, AQP4, AQP9, ARG1, ARHGAP15, ARHGAP26, ARHGAP27, ARHGAP29, ARHGAP45, ARHGAP9, ARHGEF40, ARMC3, ARMC9, ARSJ, ASS1, ATG2A, ATP11B, ATP13A3, ATP13A4, ATP1A1, ATP2A3, ATP2C2, ATRAID, ATXN10, AXIN2, B4GALT1, BASP1, BCAT2, BCL2L15, BEST1, BEX2, BEX3, BIN3, BMP2, BMX, BNIP3, BPIFA1, BPIFB1, BTBD19, C14orf132, C16orf54, C16orf89, C1R, C1orf116, C1orf198, C1orf210, C1orf87, C22orf15, C3, C4A, C4BPA, C5, C6, C6orf118, CA12, CA2, CA4, CADM1, CADPS2, CAPN2, CAPS, CAPSL, CAV1, CBL, CCDC17, CCDC47, CCDC78, CCDC88B, CCN1, CCR7, CD14, CD177, CD48, CD69, CD82, CD9, CD93, CDA, CDC42EP1, CDC42SE1, CDC50B, CDH1, CDH3, CDHR3, CDHR4, CDKN2D, CDS1, CEACAM3, CEACAM4, CEACAM5, CEP70, CERKL, CERS2, CFAP144, CFAP43, CFAP45, CFAP46, CFAP54, CFAP58, CFI, CFL2, CFP, CFTR, CGN, CHD1, CHI3L1, CHI3L2, CHIA, CIITA, CIMAP3, CIMIP1, CISH, CIT, CKB, CLCA2, CLDN18, CLEC4D, CLIC5, CMTM2, CMTM6, CNN3, CNOT8, CNTNAP3, COBLL1, COL12A1, COL18A1, CORO1A, CPA3, CPD, CPM, CR1, CRB3, CREB3L1, CREB5, CRISPLD2, CRLF3, CRTAC1, CRYZ, CSF2RB, CSF3R, CSGALNACT1, CSNK1A1L, CST7, CTNNBIP1, CTSD, CTSE, CTSH, CTTN, CWH43, CXADR, CXCL17, CXCL6, CXCL8, CXCR1, CXCR2, CYB5A, CYBRD1, CYTH4, DAPK2, DAW1, DCXR, DDAH1, DENND4B, DENR, DEPDC5, DGAT2, DGKZ, DHCR24, DHCR7, DHRS9, DLC1, DNAAF1, DNAAF8, DNAH12, DNAH7, DNAH9, DNAI2, DOCK8, DOK3, DOK4, DPP4, DSG2, DSTN, DTHD1, DUOX1, DUOXA1, DUSP2, DYNLT4, DYNLT5, DYSF, ECE1, EFEMP1, EFNA1, EFNB2, EHBP1L1, EHD1, EIF1, EIF3E, ELF3, ELF5, ELOA, EMB, EMP2, ENTPD1, EPCAM, EPDR1, EPHA1, EPS8, ERBB3, ERG28, ERLEC1, ESRP1, ESRP2, EVPL, F3, FADS1, FADS2, FAM135A, FAM20A, FAM216B, FAM53C, FAR1, FCAR, FCGR3B, FCN1, FDFT1, FERMT2, FES, FFAR2, FGD3, FGFR1, FGFR2, FHL3, FLNA, FLOT2, FLRT3, FMNL1, FMO5, FNBP1L, FNIP1, FOLR1, FOLR3, FOSL1, FOSL2, FOXJ1, FRAT2, FSTL1, FXYD3, FZD6, G0S2, GAPT, GAS7, GATA6, GCA, GDE1, GDF15, GGTLC1, GIMAP6, GKN2, GLT1D1, GNA13, GNG2, GNLY, GOLGA5, GOLGB1, GPBAR1, GPC4, GPD1L, GPR132, GPR27, GPR65, GPR84, GPRC5A, GPRC5C, GPRIN2, GPSM3, GRB7, GRIN3B, GRN, GSTA1, GSTA2, GSTA4, GTF2IRD1, GZMB, H1-0, H3-3A, HAL, HIP1R, HK3, HMGB2, HOPX, HRH2, HS3ST3B1, HSD17B6, ICAM3, ID1, IER3, IFI35, IFITM2, IFRD1, IFT57, IGFBP4, IL17RA, IL18R1, IL18RAP, IL1R2, IL1RN, IL20RA, IL2RB, IMPDH1, INPP5D, IRAG1, ITGA4, ITGAM, ITGAX, ITGB6, ITK, ITPRIP, IVD, IVNS1ABP, JAK2, JAK3, KANK2, KCNS3, KIAA0319, KIT, KLF5, KLRD1, KRT18, KRT23, KRT7, KRT8, KTN1, LAD1, LAMP3, LAPTM4B, LARP1B, LAT2, LDHB, LDLR, LDLRAD1, LGALSL, LHFPL3, LIF, LILRA2, LILRA5, LILRB2, LIMCH1, LIMD2, LIMK2, LIPH, LIPN, LMO3, LMO7, LNX2, LOC400499, LOXHD1, LPAR2, LPCAT1, LPGAT1, LRATD2, LRIG3, LRP5, LRRC10B, LRRC36, LRRIQ1, LSP1, LSR, LURAP1L, LZTS3, MAGI3, MAL2, MALL, MAN2A2, MAOA, MAP2K6, MAP3K1, MAP3K13, MAP7, MAPT, MBIP, MBOAT7, MCCC1, MCTP1, MECOM, MED12, MEFV, MEI1, MET, METRNL, METTL25B, MFSD2A, MGAM, MGST1, MIMS2, MLPH, MMP25, MMP7, MMP8, MMP9, MPZL2, MRPL49, MRPS6, MS4A8, MSL2, MSLN, MSMO1, MSRB1, MT1E, MTF1, MTMR11, MTRR, MTUS1, MUC1, MUC21, MUC5AC, MUC5B, MXD1, MYBPHL, MYC, MYH14, MYH9, MYO1B, MYO5C, MYO6, MYO9A, NAB2, NABP1, NAIP, NAMPT, NAPSA, NAV1, NBEAL1, NBEAL2, NBPF3, NCF4, NCKAP1, NDEL1, NEBL, NEO1, NFE2, NFIX, NFKB2, NFKBID, NFKBIE, NIBAN1, NLRC5, NLRP12, NLRP3, NLRP6, NNMT, NOTCH2, NPC2, NPNT, NPR1, NR1D1, NR2F6, NR3C2, NT5DC1, NTN4, NTNG2, OAS3, OCLN, ODAD1, ODAD2, ODAD3, ODAM, OLAH, OSM, OSMR, P2RX1, P2RY13, PADI2, PADI4, PAICS, PARD3, PARD6B, PARM1, PARP10, PATJ, PCDH1, PCNX1, PCP4L1, PDE4B, PDIA5, PDLIM7, PDPN, PDZK1IP1, PEBP4, PEG10, PFKFB3, PFKFB4, PGC, PGLYRP1, PHOSPHO1, PID1, PIK3CD, PITPNM1, PKP3, PLA2G1B, PLAC8, PLB1, PLEK, PLIN3, PLLP, PLS1, PLS3, PLXNC1, PMM1, PNPLA6, POLD2, POLR2C, PON2, PON3, POPDC3, PPA1, PPA2, PPARGC1A, PPM1F, PPP1R12B, PPP1R18, PPP1R3B, PPP1R9A, PPP6R1, PREX1, PRF1, PRKCB, PRKCI, PRKCZ, PRKRA, PROK2, PRR15L, PRSS8, PRTN3, PSTPIP1, PTGS2, PTK7, PTPN13, PTPN7, PTPRD, PTPRE, PTPRJ, PXMP4, PYGL, R3HDM4, RAB17, RAB25, RAB3IP, RAB40C, RAC2, RAD1, RAD21, RAI2, RALB, RASAL3, RASEF, RASGRP2, RASGRP4, RASSF2, RBM38, RELB, RETN, RFLNB, RFTN1, RGL4, RGS14, RGS16, RGS18, RHOBTB2, RHOG, RIMS4, RIPOR2, RNASE2, RND1, RNF128, RNF144B, RNF145, RNF166, RNF180, RNF43, ROPN1L, RORA, RP2, RPL5, RPL7, RPS6, RSL1D1, RSPH1, RSPH4A, RSPH9, RUNX3, S100A12, S100A14, S100A2, S100A8, S100A9, S100P, S1PR4, SAMD8, SAMSN1, SBDS, SCEL, SCGB1A1, SCNN1A, SDC1, SDCCAG8, SDR16C5, SEC14L1, SEC14L6, SEC63, SECISBP2, SELENBP1, SELENOP, SELL, SEMA3B, SEMA4D, SERPINB2, SERPINB3, SERPINB9, SESN2, SEZ6L2, SFN, SFTA2, SFTPA1, SFTPC, SFTPD, SGPP2, SH2D3C, SH2D4A, SH3BP4, SH3D19, SHE, SHKBP1, SIGLEC1, SIGLEC12, SIPA1, SLAIN1, SLC22A3, SLC22A31, SLC25A23, SLC25A37, SLC25A4, SLC25A5, SLC2A3, SLC2A6, SLC34A2, SLC36A1, SLC39A8, SLC43A2, SLC44A3, SLC46A2, SLC50A1, SLC6A6, SLC7A5, SLCO4A1, SMAGP, SMARCA1, SMCHD1, SMPDL3B, SNRK, SNTN, SNX25, SOCS2, SORBS2, SORCS2, SORL1, SP140, SPAG6, SPAG8, SPARCL1, SPATA13, SPNS2, SPTSSA, SQLE, SRGAP3, SRGN, SSH1, ST3GAL5, ST7, STARD10, STARD8, STK17B, STXBP1, STXBP2, SULF2, SULT1A2, SULT1B1, SUN2, SUSD2, SYTL5, TACC2, TACC3, TACSTD2, TAGAP, TANC1, TBCEL, TBX21, TC2N, TCF19, TCIM, TCIRG1, TCN1, TECPR1, TECTA, TEF, TEKT1, TEKT2, TENM1, TFF3, TFPI, TFRC, TGFA, TIMP1, TJP1, TLE3, TLN1, TLNRD1, TM4SF1, TM7SF2, TMCC3, TMEM125, TMEM154, TMEM170B, TMEM243, TMEM245, TMEM41B, TMEM71, TMEM87A, TMEM97, TMPRSS2, TNFAIP3, TNFAIP6, TNFRSF10C, TNFRSF1B, TPSAB1, TPSB2, TRAF3IP3, TRAM1, TREML2, TRIM24, TRIM25, TRPM6, TSC22D2, TSPAN12, TSPAN19, TSPAN2, TSPAN3, TTC39A, TUBA1A, TUBA4B, UBXN10, USP54, UXS1, VASP, VEPH1, VNN1, VNN2, VSIG10, VSIG2, VSIR, VTCN1, VWA2, VWA3B, WDFY2, WDFY4, WFDC12, WWC2, XPO6, YAP1, ZAP70, ZC3H12A, ZDHHC19, ZDHHC9, ZEB1, ZFYVE16, ZFYVE26, ZMYND10, ZNF267, ZNF467, ZNF474, ZNF69

Column: NIHMS937438-supplement-S2.xlsx-Human-SYMBOL
Caption: the hAT2 population (Fig. 3E) and express SFTPC but not KRT5 or SOX2 mRNA (**Table S2**)
Genes (834): AARD, ABCA13, ABCA3, ABCA7, ABCC1, ABL2, ABLIM1, ABTB1, ACAP1, ACAT2, ADAM19, ADAM8, ADAMTS1, ADGB, ADGRA3, ADGRD1, ADGRE2, ADGRF5, ADGRG3, ADI1, ADM, ADRB2, AGO2, AGTR2, AHCYL2, AK1, AK4, AKAP1, ALDH5A1, ALDH6A1, ALOX15, ALOX15B, ALS2CL, AMMECR1, AMN, AMOTL2, AMPD2, ANAPC13, ANKFN1, ANKRD22, ANKRD29, ANKRD65, AP1M2, AP5Z1, APOBEC3A, AQP4, AQP9, ARG1, ARHGAP15, ARHGAP26, ARHGAP27, ARHGAP29, ARHGAP45, ARHGAP9, ARHGEF40, ARMC3, ARMC9, ARSJ, ASS1, ATG2A, ATP11B, ATP13A3, ATP13A4, ATP1A1, ATP2A3, ATP2C2, ATRAID, ATXN10, AXIN2, B4GALT1, BASP1, BCAT2, BCL2L15, BEST1, BEX2, BEX3, BIN3, BMP2, BMX, BNIP3, BPIFA1, BPIFB1, BTBD19, C14orf132, C16orf54, C16orf89, C1R, C1orf116, C1orf198, C1orf210, C1orf87, C22orf15, C3, C4A, C4BPA, C5, C6, C6orf118, CA12, CA2, CA4, CADM1, CADPS2, CAPN2, CAPS, CAPSL, CAV1, CBL, CCDC17, CCDC47, CCDC78, CCDC88B, CCL4L1, CCN1, CCR7, CD14, CD177, CD48, CD69, CD82, CD9, CD93, CDA, CDC42EP1, CDC42SE1, CDC50B, CDH1, CDH3, CDHR3, CDHR4, CDKN2D, CDS1, CEACAM3, CEACAM4, CEACAM5, CEP70, CERKL, CERS2, CFAP144, CFAP43, CFAP45, CFAP46, CFAP54, CFAP58, CFI, CFL2, CFP, CFTR, CGN, CHD1, CHI3L1, CHI3L2, CHIA, CIITA, CIMAP3, CIMIP1, CISH, CIT, CKB, CLCA2, CLDN18, CLEC4D, CLIC5, CMTM2, CMTM6, CNN3, CNOT8, CNTNAP3, COBLL1, COL12A1, COL18A1, CORO1A, CPA3, CPD, CPM, CR1, CRB3, CREB3L1, CREB5, CRISPLD2, CRLF3, CRTAC1, CRYZ, CSF2RB, CSF3R, CSGALNACT1, CSNK1A1L, CST7, CTNNBIP1, CTSD, CTSE, CTSH, CTTN, CWH43, CXADR, CXCL17, CXCL6, CXCL8, CXCR1, CXCR2, CYB5A, CYBRD1, CYTH4, DAPK2, DAW1, DCXR, DDAH1, DENND4B, DENR, DEPDC5, DGAT2, DGKZ, DHCR24, DHCR7, DHRS9, DLC1, DNAAF1, DNAAF8, DNAH12, DNAH7, DNAH9, DNAI2, DOCK8, DOK3, DOK4, DPP4, DSG2, DSTN, DTHD1, DUOX1, DUOXA1, DUSP2, DYNLT4, DYNLT5, DYSF, ECE1, EFEMP1, EFNA1, EFNB2, EHBP1L1, EHD1, EIF1, EIF3E, ELF3, ELF5, ELOA, EMB, EMP2, ENTPD1, EPCAM, EPDR1, EPHA1, EPS8, ERBB3, ERG28, ERLEC1, ESRP1, ESRP2, EVPL, F3, FADS1, FADS2, FAM135A, FAM20A, FAM216B, FAM53C, FAR1, FCAR, FCGR3B, FCN1, FDFT1, FERMT2, FES, FFAR2, FGD3, FGFR1, FGFR2, FHL3, FLNA, FLOT2, FLRT3, FMNL1, FMO5, FNBP1L, FNIP1, FOLR1, FOLR3, FOSL1, FOSL2, FOXJ1, FRAT2, FSTL1, FXYD3, FZD6, G0S2, GAPT, GAS7, GATA6, GCA, GDE1, GDF15, GGTLC1, GIMAP6, GKN2, GLT1D1, GNA13, GNG2, GNLY, GOLGA5, GOLGB1, GPBAR1, GPC4, GPD1L, GPR132, GPR27, GPR65, GPR84, GPRC5A, GPRC5C, GPRIN2, GPSM3, GRB7, GRIN3B, GRN, GSTA1, GSTA2, GSTA4, GTF2IRD1, GZMB, H1-0, H3-3A, HAL, HIP1R, HK3, HMGB2, HNF1B, HOPX, HRH2, HS3ST3B1, HSD17B6, ICAM3, ID1, IER3, IFI35, IFITM2, IFRD1, IFT57, IGFBP4, IL17RA, IL18R1, IL18RAP, IL1R2, IL1RN, IL20RA, IL2RB, IMPDH1, INPP5D, IRAG1, ITGA4, ITGAM, ITGAX, ITGB6, ITK, ITPRIP, IVD, IVNS1ABP, JAK2, JAK3, KANK2, KCNS3, KIAA0319, KIT, KLF5, KLRD1, KRT18, KRT23, KRT7, KRT8, KTN1, LAD1, LAMP3, LAPTM4B, LARP1B, LAT2, LDHB, LDLR, LDLRAD1, LGALSL, LHFPL3, LIF, LILRA2, LILRA3, LILRA5, LILRB2, LIMCH1, LIMD2, LIMK2, LIPH, LIPN, LMO3, LMO7, LNX2, LOXHD1, LPAR2, LPCAT1, LPGAT1, LRATD2, LRIG3, LRP5, LRRC10B, LRRC36, LRRIQ1, LSP1, LSR, LURAP1L, LZTS3, MAGI3, MAL2, MALL, MAN2A2, MAOA, MAP2K6, MAP3K1, MAP3K13, MAP7, MAPT, MARCKS, MBIP, MBOAT7, MCCC1, MCTP1, MECOM, MED12, MEFV, MEI1, MET, METRNL, METTL25B, MFSD2A, MGAM, MGST1, MIMS2, MLPH, MMP25, MMP28, MMP7, MMP8, MMP9, MPZL2, MRPL49, MRPS6, MS4A8, MSL2, MSLN, MSMB, MSMO1, MSRB1, MT-ATP6, MT-ND6, MT1E, MTF1, MTMR11, MTRR, MTUS1, MUC1, MUC21, MUC5AC, MUC5B, MXD1, MYBPHL, MYC, MYH14, MYH9, MYO1B, MYO5C, MYO6, MYO9A, NAB2, NABP1, NAIP, NAMPT, NAPSA, NAV1, NBEAL1, NBEAL2, NBPF3, NCF4, NCKAP1, NDEL1, NEBL, NEO1, NFE2, NFIX, NFKB2, NFKBID, NFKBIE, NIBAN1, NLRC5, NLRP12, NLRP3, NLRP6, NNMT, NOTCH2, NPC2, NPNT, NPR1, NR1D1, NR2F6, NR3C2, NT5DC1, NTN4, NTNG2, OAS3, OCLN, ODAD1, ODAD2, ODAD3, ODAM, OLAH, OSM, OSMR, P2RX1, P2RY13, PADI2, PADI4, PAICS, PARD3, PARD6B, PARM1, PARP10, PATJ, PCDH1, PCNX1, PCP4L1, PDE4B, PDIA5, PDLIM7, PDPN, PDZK1IP1, PEBP4, PEG10, PFKFB3, PFKFB4, PGC, PGLYRP1, PHOSPHO1, PID1, PIK3CD, PITPNM1, PKP3, PLA2G1B, PLAC8, PLB1, PLEK, PLIN3, PLLP, PLS1, PLS3, PLXNC1, PMM1, PNPLA6, POLD2, POLR2C, PON2, PON3, POPDC3, PPA1, PPA2, PPARGC1A, PPM1F, PPP1R12B, PPP1R18, PPP1R3B, PPP1R9A, PPP6R1, PREX1, PRF1, PRKCB, PRKCI, PRKCZ, PRKRA, PROK2, PRR15L, PRSS8, PRTN3, PSTPIP1, PTGS2, PTK7, PTPN13, PTPN7, PTPRD, PTPRE, PTPRJ, PXMP4, PYGL, R3HDM4, RAB17, RAB25, RAB3IP, RAB40C, RAC2, RAD1, RAD21, RAI2, RALB, RASAL3, RASEF, RASGRP2, RASGRP4, RASSF2, RASSF5, RBM38, RELB, RETN, RFLNB, RFTN1, RGL4, RGS14, RGS16, RGS18, RHOBTB2, RHOG, RIMS4, RIPOR2, RNASE2, RND1, RNF128, RNF144B, RNF145, RNF166, RNF180, RNF43, ROPN1L, RORA, RP2, RPL5, RPL7, RPS6, RSL1D1, RSPH1, RSPH4A, RSPH9, RUNX3, S100A12, S100A14, S100A2, S100A8, S100A9, S100P, S1PR4, SAMD8, SAMSN1, SBDS, SCEL, SCGB1A1, SCNN1A, SDC1, SDCCAG8, SDR16C5, SEC14L1, SEC14L6, SEC63, SECISBP2, SELENBP1, SELENOP, SELL, SEMA3B, SEMA4D, SERPINB2, SERPINB3, SERPINB9, SESN2, SEZ6L2, SFN, SFTA2, SFTPA1, SFTPC, SFTPD, SGPP2, SH2D3C, SH2D4A, SH3BP4, SH3D19, SHE, SHKBP1, SIGLEC1, SIGLEC12, SIPA1, SLAIN1, SLC22A3, SLC22A31, SLC25A23, SLC25A37, SLC25A4, SLC25A5, SLC2A3, SLC2A6, SLC34A2, SLC36A1, SLC39A8, SLC43A2, SLC44A3, SLC46A2, SLC50A1, SLC6A14, SLC6A6, SLC7A5, SLCO4A1, SMAGP, SMARCA1, SMCHD1, SMPDL3B, SNRK, SNTN, SNX25, SOCS2, SORBS2, SORCS2, SORL1, SP140, SPAG6, SPAG8, SPARCL1, SPATA13, SPNS2, SPTSSA, SQLE, SRGAP3, SRGN, SSH1, ST3GAL5, ST7, STARD10, STARD8, STK17B, STXBP1, STXBP2, SULF2, SULT1A2, SULT1B1, SUN2, SUSD2, SYTL5, TACC2, TACC3, TACSTD2, TAGAP, TANC1, TBCEL, TBX21, TC2N, TCF19, TCIM, TCIRG1, TCN1, TECPR1, TECTA, TEF, TEKT1, TEKT2, TENM1, TFF3, TFPI, TFRC, TGFA, TIMP1, TJP1, TLE3, TLN1, TLNRD1, TM4SF1, TM7SF2, TMCC3, TMEM125, TMEM154, TMEM170B, TMEM243, TMEM245, TMEM41B, TMEM71, TMEM87A, TMEM97, TMPRSS2, TNFAIP3, TNFAIP6, TNFRSF10C, TNFRSF1B, TPSAB1, TPSB2, TRAF3IP3, TRAM1, TREML2, TRIM24, TRIM25, TRPM6, TSC22D2, TSPAN12, TSPAN19, TSPAN2, TSPAN3, TTC39A, TUBA1A, TUBA4B, UBXN10, USP54, UXS1, VASP, VEPH1, VNN1, VNN2, VSIG10, VSIG2, VSIR, VTCN1, VWA2, VWA3B, WDFY2, WDFY4, WFDC12, WWC2, XPO6, YAP1, ZAP70, ZC3H12A, ZDHHC19, ZDHHC9, ZEB1, ZFYVE16, ZFYVE26, ZMYND10, ZNF267, ZNF467, ZNF474, ZNF69
